Paper: PMC2613398
Source: Rummagene, which extracts columns of genes from supplementary tables. Genes are given as human symbols even where the study used another organism, and not in the table's order.

Column: 1755-8794-1-59.nxml--GENE_SYMBOL
Caption: and OS as identified by the time course signature. Four of these genes (PTX3, GADD**4**)  Selected genes of the NRF2, cytokine response and NF-kB signaling pathways upregulated in patients with unfavorable DFS and OSMAFFNRF2 (NFE2L2)CRYZCREB1IL-6IL-8IL-15NF-kB1IL1-R1CHUKRELA
Genes (9): GDF15, CXCL8, PTX3, ATF3, GADD45A, TNFAIP3, MAFF, CLDN1, IL6

Column: 1755-8794-1-59.nxml--GENE
Genes (8): NFKB1, CHUK, CREB1, MAFF, CRYZ, IL6, RELA, IL15

Column: 1755-8794-1-59-S5.xls-Sheet1-Unnamed_1
Caption: and 36 hours after carboplatin exposure 210, 800 and 1664 genes (see Additional File **5**)  Additional file 5Up and dowregulated genes for each time point. List of all genes that are up- or downregulated between treatment and control for each time point  Click here for file
Genes (68): PHIP, TSC22D3, STC2, DDIT3, SNAI2, JUN, DTL, RAD54L, KLF4, PTX3, GINS4, E2F7, JAG1, PSMC3IP, INHBA, RNF41, BHLHE41, PHLDA1, MCM10, VEGFA, GDF15, TNFAIP3, GEM, ZBTB21, IRF1, PPCDC, RASSF1, AUNIP, IRAK2, IFRD1, HBEGF, PPP1R15A, PMAIP1, CDCA5, LIAS, TAF1A, ORC1, ZFP36L2, MASTL, ORC6, RPL22L1, CXCL2, MAFF, NFIL3, CTH, ATF3, GADD45B, CDC6, DUSP1, SESN2, EDN1, CARF, IL6, TUBE1, EXO1, GPT2, GADD45A, ZNF697, KLF6, CEBPG, MYC, RFC3, AIRIM, TXNIP, CXCL8, RND3, TRIB3, ATAD2

Column: 1755-8794-1-59-S5.xls-Sheet1-Unnamed_4
Genes (60): PKIB, GALNT18, SLC39A11, IGFBP5, SCFD2, IFT80, RPLP2, H2AC6, ATP6V0E1, EIF5B, FAM13A, CCNA1, CCNB1, TYRP1, FOLR1, SELENOP, COX7B2, NRXN3, GNAQ, AKT3, G2E3, RPS10, TCF4, ANKRD10, RPL37A, COX5B, KCNMA1, ANKRD37, SMYD3, AHNAK, INHBC, NPEPPS, KIF14, EMC7, MAT2A, TNFSF10, WWOX, HNRNPA2B1, LEPR, NBEA, RBMS3, CFTR, STC1, ARHGAP35, AURKA, COP1, KIF20A, DMD, PRKCA, TM6SF1, GTSE1, GPC6, MSI2, CCNL1, ALG14, ATXN1, CDCA3, PLK1, DPYD, TSPAN31

Column: 1755-8794-1-59-S5.xls-Sheet1-Unnamed_9
Genes (391): TXNL4B, AVPI1, CBLL1, CITED2, UPF3B, PMS1, CPEB2, TNFRSF12A, MYSM1, SFPQ, MYC, XAF1, RUSC1, FOSL1, SRSF7, EIF5A2, ORC6, TNFRSF10B, ABTB2, RBM15, IRS2, ZNF267, GADD45A, MYBL1, CENPH, ZNF75A, ABRAXAS2, RWDD2B, IL32, PPP1R15A, HELZ2, ZMYM5, NFIL3, ARHGEF2, PPCDC, EZH2, KLHL21, ZNF3, RASSF1, CENPU, AIRIM, SAT1, HES1, TSC22D1, BRD2, EPHA2, OSER1, ZNF200, MASTL, WDR33, NR1D2, PMAIP1, CSRNP1, YY1AP1, HSPB8, ADO, NKX3-1, MAFF, RIPK2, SDE2, PCK2, IRF2BP2, PNPT1, F3, FBXO28, ATXN1, PNMA2, LARP6, MBD4, TWNK, ETS2, BACH1, ORMDL1, MORC3, RRM2, TMEM138, CARF, FOSL2, PISD, DUSP14, EFNA1, NXT1, DDIT3, NEURL3, MTHFD2, ZNF7, HDAC9, ATAD2, PTPRR, VEGFA, TIMM9, PAK1IP1, SERTAD2, MOCOS, TASOR2, LRRC2, CFAP251, MND1, MAFK, TIFA, WDR74, RRN3, AGAP4, IRAK1BP1, RNF114, SAMD4A, ESCO2, VPS37B, ZBTB43, MTF2, IL1B, ZC3H8, ARL13B, FAM53C, NOCT, CDADC1, SNX5, TPRA1, MYNN, RIT1, SLC43A3, EGR1, CEBPB, AJUBA, PITHD1, BICD1, EXO1, ZNF273, EPG5, PDP1, CTH, RHOB, IFI44, NOC3L, CCNL1, NOAZFP, TAF4B, OASL, FAM86B1, PANK2, EDN1, IL7R, INHBA, ZNF436, PKMYT1, C18orf54, ZBTB21, TERF2, SERPINE1, SCAF8, ZNF451, HBEGF, HSPBAP1, GRPEL2, TERF2IP, CEBPG, RUNX2, UTP25, TENT5B, BDKRB1, MTPAP, CARS1, ZBTB11, ING2, GADD45B, SLAIN2, THAP10, GATA6, MCM10, ADPRM, E2F8, KLF6, SAV1, MTFR2, ETV5, VCPKMT, POLR3C, BCOR, DDX55, ZNF689, SUV39H2, ICAM1, COA7, HAUS3, PTGER4, JUND, CASP8AP2, ZC3H12C, TUFT1, USP53, BHLHE41, EIF1, DDX21, IL1A, CCNB1IP1, ORC1, PAPPA, USP36, CDC6, TIPARP, ZBED3, DDX20, KLF4, CAMTA2, CDCA5, JUNB, TRIB3, HES4, RRP12, CFLAR, NSUN5, IFIT2, PVR, ATF3, JUN, HIVEP2, ZNF317, CLDN1, TGFB2, KLF10, NFXL1, RAD51AP1, FAM76B, RYBP, IER3, TAF1A, CXCL8, TXNIP, STC2, POLR1C, ZNF184, RABGGTB, THUMPD2, GPT2, BIRC3, EAF1, EXOC8, RCL1, FAM24B, RFC3, IRF1, SLC7A1, IRAK2, TNFRSF10A, TSTD2, IRF7, CENPN, GORAB, ZNF195, BYSL, SKA1, PALM2AKAP2, RARA, ZNF529, PDLIM4, TNPO2, MAK16, RNF41, RAPH1, NAMPT, YRDC, MSX1, CIRBP, GZF1, ISG20, UPP1, IFIT3, NFKBIE, TP53RK, ATP2B1, SIX1, GEM, RAB9A, RRP8, KRABD4, ERRFI1, WTAP, CPAP, LUC7L, SERTAD1, VDR, ZBTB35, APOL6, CYLD, SINHCAF, NFKBIA, RIOK1, DUSP10, ABL2, PPP3CC, ZCCHC8, GAS2L3, TNFRSF9, RP9, OTUD1, RIF1, SLC30A1, HSPA14, GDF15, IL6, SOD2, IER2, VGLL3, NOP56, ZFAND2A, NEDD9, ZNF598, AEN, SERPINB2, AUNIP, PIM3, TRIB1, SARNP, IRF9, PSMC3IP, RCHY1, PIGA, RPL22L1, UTP23, ETS1, IFRD1, TRIM68, RCAN1, TNFAIP3, CDC42EP1, BBS4, BCL3, TFAM, JAG1, E2F7, CXCL2, TUBE1, DTL, BTN2A1, RNF138, ZNF697, DUSP12, BTG3, ENC1, CSGALNACT2, QTRT2, CUL4A, LRRC8E, LMCD1, COXFA4L3, CDKN1A, DDX28, CDC25A, FAM13B, PMEPA1, RFWD3, SIPA1L2, GMEB2, RPL37, ANKRD1, GTPBP2, FGF2, ZSCAN21, ASNS, TRMT1, TRAF1, PTX3, NEDD4L, MAFG, SUPV3L1, DUSP4, DUSP1, ZNF670, ZNF45, LIAS, SNAI2, GPATCH4, EIF5, TRAPPC6B, RND3, LETMD1, ZNF227, PPIF, ECM2, SESN2, PDRG1, TIMM8A, FAS, SIAH2, WBP11, ASNSD1, PRKRIP1, LIF, ZBTB2, PHLDA1, ZFP36L2

Column: 1755-8794-1-59-S5.xls-Sheet1-Unnamed_12
Genes (119): COL5A1, NPEPPS, GBE1, KCTD20, DIPK1A, GPC6, STK3, SUMF1, RNASE4, AHNAK, LEPR, INSIG1, SCFD2, HIPK2, ANKRD37, C1GALT1C1, GNAQ, EHBP1, SLC12A2, ROBO1, UBE4B, PDE7B, CFTR, PPP2R5C, SNTB2, ADK, SMYD3, H1-2, SLC5A3, HMGCS1, ANTXR1, SLIT2, HDAC8, MSI2, SLC17A5, ZNF804A, PGM2L1, RBMS3, ELOVL6, KCNMA1, NR2F1, MAGI1, DHRSX, MRPS6, PARD6B, EXT1, PBX1, STC1, MAP4, AKR1C3, TBL1X, SLC39A11, STX8, HSPA1B, FAM117B, FBXL17, DPYD, PDE5A, ZC3HAV1, KIF20A, IQGAP2, COX7B2, SCD, SQLE, WWOX, IGFBP5, CDCA3, CDH6, PLK1, AKR1B10, RALGPS2, C14orf132, PRKCA, TNS3, PIAS1, PTPRK, DLGAP5, NALCN, KCNN2, AKT3, ALCAM, NRXN3, HNRNPA0, RTN4IP1, GAS1, NBEA, ATXN1, TYRP1, TNRC6B, FUT8, CAP2, SELENOP, HSPA8, SLC18A2, TM4SF18, MTMR10, EXOC6B, CCNB1, NANOS1, HSPA1A, SPA17, SLC1A1, SULF1, OGT, HMGCR, PSD3, LDLR, OPN3, LPP, OPN1SW, CUX1, ALG14, FMO3, KIAA0232, TBC1D5, SEMA5A, ARMC9, KRT19, SEC24D

Column: 1755-8794-1-59-S5.xls-Sheet1-Unnamed_16
Genes (680): FAM76B, MBD4, MRPL46, FIP1L1, ESF1, DUS4L, PPM1K, TRIB3, ETV5, CDC42EP1, TRIM26, UBN1, ESCO2, GINS4, DAAM1, AEN, IFRD1, PMS1, RC3H2, AVPI1, RNF25, GATAD1, STOML1, SERTAD1, USP36, NCKIPSD, OAS2, VPS37B, XAF1, EPRS1, TOP1, USP10, TUBE1, EIF5, LIMA1, SGO2, SDAD1, SFPQ, IFIH1, JUN, NOL8, ZNF317, NXT1, NOP56, ABCA5, TRIM21, NAA15, VCPKMT, PARP9, FAM13B, ISG20, NSD3, SLF1, FAM216A, E2F2, RWDD2B, EAF1, MND1, HERC6, CCNL1, CERT1, DPF2, SLAIN2, RCHY1, ALAS1, RNF114, LATS2, RFC3, FARSA, ABRAXAS2, GNL2, NOCT, USP11, WTAP, RIF1, MX2, YARS1, NAA16, PTPRR, ZBTB35, SLC22A4, CARS1, TMEM138, FLCN, CASC3, TNFAIP2, TPRA1, FNTA, CHAF1A, SINHCAF, TENT5B, MAFG, ZNF367, CBS, DDX20, RARA, RYBP, TNFRSF10B, PUS1, MAK16, PMAIP1, ZNF598, RCAN1, POLR1G, ZNF696, TRAPPC6B, CEBPG, ASNS, E2F7, ANKIB1, ACBD3, RBBP6, TMEM51, CGAS, MBP, SLC43A3, DDX27, ZNF697, MAD1L1, NFKBIE, NFXL1, ZWILCH, DDI2, TNPO1, ZFAND2A, TTF1, ACD, IER2, VPS37C, ZC3H15, GRPEL1, TIMM8A, RPA2, ISG20L2, USP1, EIF1, SIPA1L2, IL7R, USP18, FBXO5, CPAP, OAS1, FOSL1, MTUS1, FAM24B, ENO2, SHMT2, MED1, THAP10, PDLIM4, DNAJC9, NEDD9, ADPRM, PAPPA, RICTOR, TUFT1, SRRM1, NAA35, SERPINE1, AARS1, IRF1, ZBTB38, BICD1, BAZ1A, ZNF3, STAMBPL1, RAD23A, REXO4, ZNF250, TNFRSF12A, POLR1C, DDX28, RAB11FIP2, PRPF4, YY1AP1, RAB24, IQGAP3, ZNF398, ZNF227, FBXO45, TIFA, RRS1, SUPV3L1, MEPCE, SNAPC1, TSPAN5, PINX1, USP16, ODR4, POLK, LETMD1, ZNF75A, RAB9A, BIRC3, HSPA14, ENKD1, LIAS, MTF2, ZNF343, RGS3, ZNF436, ZC3H8, MCM10, AMPD3, SKA1, EIF2S1, EPHA2, BDKRB1, LRRC2, PDRG1, BHLHE41, ZNF274, ZC3H12C, TMEM201, CDC6, IL6ST, CCNB1IP1, HSPB8, PHGDH, PSMC3IP, NAT9, ENC1, DSN1, IER5, RBM17, PQBP1, EGR1, TRIM38, CCNT1, ZNF24, MED10, DUSP5, TIMM8B, ZBED3, PHF20L1, KLF6, SDE2, MASTL, ZNF622, SLC1A4, TGS1, TRMT5, TAF1A, ANKRD1, HTRA2, UTP4, SON, MGME1, PRRC2C, MYO6, LRRC8E, TOGARAM1, JUNB, ZBTB21, MRTO4, CTNS, PLAGL2, RPL37, DYNC1LI2, NKX3-1, GPATCH8, OASL, WDR74, NLE1, MID1IP1, RAB32, GADD45B, BRCA1, CDADC1, LRRC37B, CXCL10, DDX21, IRF7, IFRD2, RRM2, TRIT1, AUNIP, IFI44, RRP8, IL1A, IFI16, C19orf25, PLEKHA2, PANK2, ZNF195, TOE1, MYNN, PLEKHM2, YRDC, CNST, ADO, TRMT1, FBXO21, TAF4B, NOAZFP, IRF2BP2, DDX11, TNFRSF10A, MTHFD2, SLC25A37, UCK2, KIFC3, GPX1, ACAP3, GPT2, GTF2H1, INF2, ISG15, KLF5, PALM2AKAP2, PNPT1, IFI44L, HNRNPA2B1, SMG7, ZNF184, FAM53C, HAUS3, TIMM22, PLSCR1, IQCB1, SLC7A1, ZBTB43, TXNRD2, DYRK3, DUSP14, ORC6, PISD, WDR73, PPIF, SART3, ZNF462, POLR2D, PMEPA1, TRIM22, DR1, ZFR, FGF2, SLC66A1, ABL2, ETS2, NEDD4L, KLHL28, MRPS31, CDCA5, IFI30, SERTAD2, MAX, CXCL2, NSUN5, MCM8, SRSF7, OSER1, FLAD1, ZSCAN21, RAB23, BYSL, SNAI2, HACD3, MAFF, YTHDC1, GPATCH4, ZNF394, ZPR1, TNPO2, DBNDD2, NTMT1, SP110, RUSC1, GDF15, POLR2A, PURA, DUSP1, UPF3B, DNAJB14, SUV39H2, SAT1, NME6, DUSP4, DCAF5, UAP1L1, TXNIP, KLF10, GADD45A, SNX5, NRIP1, UBXN4, CLDN1, MRM3, ZNF670, PHLDA1, RPL22L1, ATP6V1A, ZNF45, MSX1, ATAD2, PRPF40A, BTG1, CBX5, ATG12, TRIB1, TENT4B, CDKN1A, MKI67, RBM15, LYAR, CYLD, EIF3A, ATF3, CFAP251, NIP7, ZNF182, NRIP3, CARF, FOXC1, FAM86B1, IER3, HIVEP2, RIPK2, ZNHIT6, STAT1, NEURL3, ZBTB2, HRH1, ATP2B1, CSRNP1, SLC35F2, TRIP6, SERPINB2, DUSP12, KHNYN, DLC1, RASSF1, SREK1, AKIRIN1, RIOK1, MYC, UBE2H, DFFA, IFIT2, GZF1, F3, UBAP2, COXFA4L3, NEXN, RCL1, ENTR1, CENPM, RRAGC, RHOB, KLHL21, PARP14, ASH1L, C18orf54, NOLC1, NUP42, QTRT2, GEM, EDN1, RND3, EXOSC2, RIT1, VEGFA, RBM10, UPP1, RP9, IFIT3, CCN2, ZNF529, EXOC8, CFLAR, NIFK, SRRM2, ZNF200, TERF2, PRKRIP1, PROSER1, HES4, CUL4A, ADORA2B, SNRNP48, FOSL2, MUTYH, BRAP, PARP12, CCND1, GBP1, PTX3, OSBPL8, LUC7L, PPTC7, PPP3CC, MTPAP, PRMT5, HBEGF, HELLS, PKMYT1, IL32, HSPA9, USP47, GNL3L, HELZ2, PITHD1, WASHC4, RRP12, KRAS, ALKBH3, CDK6, ODC1, GOPC, ZNF7, PPP1R15A, MED19, MCM7, TCOF1, ILF3, PEA15, AGAP4, PKN2, PHIP, SF3B1, APEX2, CTH, BRD2, BRD4, CDT1, EFNA1, APBA3, PLEKHB2, NFIL3, EPG5, FBXO28, CGGBP1, APOL6, RPP14, AIRIM, TPR, DHX36, NOC3L, GTF2F1, IRF9, TIMM9, EIF4G1, EXO1, RPF2, POLR3C, BBS4, IRAK2, SLC25A19, TWNK, THUMPD2, DHX33, RMND1, CXCL8, PPCDC, NFKBIB, FERMT2, MOCOS, MRPS30, SARNP, USP31, VDR, NFKB1, INHBA, PIM3, PLAGL1, SCAF4, UBR4, PDP1, RAB29, CENPI, TASOR2, DDIT3, COA7, NR1D2, GAS2L3, NUFIP1, PSAT1, RFWD3, TLDC2, BTN2A1, NKTR, MTFR2, UHRF2, DESI2, STC2, IRS2, NOL9, NBN, MAP1B, TNFRSF9, MICB, NFKBIA, MYBL1, ICAM1, ZNF655, KTI12, RIGI, DNAJA3, RBM5, HSPBAP1, GRPEL2, C18orf21, SMC3, FOXP1, IL1B, SLC25A28, ZFP90, DNAJB2, OAS3, ZNF232, UTP23, ZIC2, BOP1, SOD2, CENPU, AKAP1, LMCD1, STAG2, UTP14A, NEIL3, TSC22D1, LIF, HERC5, PTGER4, EXOSC4, TXNL4B, IL6, BAG5, STK4, GOT1, PCK2, KIF2C, JAG1, CDC25A, ZCCHC8, SPRED2, TRAF1, MAFK, NUP62, TRMT6, CBX4, ZFP36L2, RAB11FIP1, EGFR, E2F8, RRN3, ZNF689, CIRBP, SLC3A2, EIF5A2, DDX55, SECISBP2, PVR, TNFAIP3, DTL, ETS1, FHL3, PPIG, CASP8, TRAF4, KLF4, GTPBP2, TFAM, EZR, BIRC2, USP53, MCM2, BCOR, TOB1, NSUN4, CSNK2A2, ARHGEF2, HES1, SAV1, TOB2, TRIM58, DUSP3, CAMTA2, HILPDA, DDX24

Column: 1755-8794-1-59-S5.xls-Sheet1-Unnamed_19
Genes (434): ADCY7, PTPRK, LUM, AUH, EXOC6B, LZIC, TNS3, MYLK, SBF2, ATXN1, CAV2, MSMO1, TM2D3, TMED7, ME1, DPY19L1, NUBPL, GPC6, PIAS1, IREB2, BPGM, ANTXR1, PIK3CB, AKR1C1, NRP1, GLT8D1, MAP2, MAGEH1, KLF13, SQLE, SPA17, NUS1, CDC14B, F11R, TBC1D22A, SLC17A5, FBN1, C1GALT1C1, PITX2, SUMF1, XRCC4, FOXF2, ZBTB18, TBL1XR1, ESYT2, MYO5A, SEC24D, STC1, HBS1L, PDGFC, ALDH18A1, DCN, KIF14, LDLR, FAM3C, ADK, SLC1A1, PARD3B, HSPA1B, DHRSX, SNTB2, PSD3, RBIS, SCD, ACADSB, AQP11, UTRN, IGFBP5, WWP1, TSPAN13, EPM2AIP1, SSBP2, ASPH, SCFD2, ALG14, KLHL9, MYCBP, SSTR1, FAR2, PPP1R3C, ARHGAP35, FMO3, NBEA, PLPP1, HSD17B6, TMEM50B, SLC44A1, PSMC6, PJA2, CDH6, PLAC8, MSRA, CYBRD1, ROBO1, DCUN1D4, ECHDC1, CFL2, EXT1, SEC23A, LEPR, INSIG1, KLC1, NPEPPS, MBOAT2, OPN1SW, MEIS2, DHCR24, DDR1, PLEKHA5, PAFAH1B1, PPP3CA, ATP2B4, SNX25, NIPSNAP2, PGRMC2, SLC25A13, HAPSTR1, DICER1, CALD1, AKT3, MBNL1, RPS6KA3, TFPI, ANXA10, CFTR, AKR1C3, LAMP2, ARHGAP18, AKR1B10, ITGB1, ACAP2, KIF20A, RAB40C, NR2F1, BTBD7, STX8, PICALM, H2AZ2, ZFHX3, DPYD, RALGPS2, ELOVL6, OGT, OMA1, CDC50A, AKR1C2, CREBZF, GAS1, MIGA1, PHACTR2, DDX46, MAN1A2, ADD3, TM4SF18, HNRNPA3, ATP11C, USP48, FUT8, EDIL3, SERGEF, ZSCAN31, HIBADH, PCDH18, B3GNT6, DLGAP5, ARID1B, TBL1X, ANXA8, GBE1, ATXN10, SLC39A11, CELSR2, SMYD3, TYRP1, LXN, HNMT, TANC1, IARS2, LRP11, SNX4, ATP2A2, TWF1, COLEC10, TMEM45A, LSM14A, STX4, ATP6V0E1, ADAMTS5, CEMIP2, TXNRD1, ITGAV, SSR1, PARD6B, SPTSSA, FAM8A1, ATF2, AP5M1, CDK19, MSRB3, HEATR5A, POSTN, SLC6A6, EXOC4, ABCC4, ARMC9, TNRC6B, LACTB2, PPP2R5C, COL5A1, ABCB1, CCDC80, HSPA8, RFX7, ADAM10, PRKCA, FAM13A, KLHDC2, PLSCR4, RPL37A, KCNMA1, NREP, DIPK1A, IFT80, KLHL36, HMGCS1, HSPA5, RBMS3, HNRNPA2B1, MAT2A, CRYZL1, NFYB, SULF1, PPP3CB, MAGI1, MAN2A1, STK3, CHCHD6, TBCE, FAM20B, KLF12, SERPINB1, TBC1D5, DMD, ERAP1, CTSB, PRSS23, NRP2, DDIT4, FPGT, SELENOP, PRP4K, PBX1, CYP51A1, EHBP1, DTD2, DOCK11, HNRNPDL, ACACA, FOXN3, SPCS3, TSHZ1, BMPR2, IQGAP2, COL4A5, ANXA3, TLE4, SDC2, PHKB, RAB4A, FMR1, COL3A1, SNX10, ALCAM, HEG1, LMBRD1, BKGD, DCAF6, ANKRD11, PGBD3, CUX1, TMED10, CAND1, NDFIP1, SLC18A2, KCNN2, CALM3, DAG1, A2M, ITPR2, POLR3B, GNAQ, LPP, CPOX, GSR, B4GALT6, TRIP12, CBX5, F2R, TM9SF3, SLC26A2, GALNT2, NRXN3, ALDH1A3, BMPR1A, WFS1, GOLIM4, TM4SF1, GLRB, SOS1, PDGFD, PXDN, LIPA, HSPA1A, EFEMP1, USP46, IKBIP, RAD23B, HIPK3, FOLR1, CAP2, LAMB1, GALNT1, PLOD2, C14orf132, RGS2, BNIP3L, CHML, ELMOD2, TM2D1, BPNT2, JAZF1, REEP3, CHD9, RCN2, HIPK2, HMGCR, ANKH, PTPRM, NMT2, SPAST, ANKRD10, ANKRD37, BNIP2, SLC5A3, SLC66A3, MED14, HSD17B11, GET1, INHBC, ZDHHC2, H1-2, FAM76B, MTMR10, PHTF2, PDE7B, MRPS6, COPB2, KIF16B, FAABTP, TMEM97, GOLM2, ITFG1, HNRNPA0, SMARCA1, ACTR3B, WWOX, ZMIZ1, NCOA2, KLF9, CCNG1, EID1, GALNT7, DPYSL2, MIB1, UFL1, OPN3, COMMD10, COL1A1, PIKFYVE, PAPOLA, PDE5A, PGM2L1, DOCK10, SLC12A2, MFN1, CUL4A, COX7B2, ELOVL5, ARL6IP5, PPP2R2B, RNASE4, RBL2, CD24, RAB5B, PKIB, PPP2R5E, DERA, NUDT3, SCD5, S100A4, FBXL17, ARL1, KCTD12, LRRC1, DEPP1, PPHLN1, RAB40B, CPD, MED4, BABAM2, SLC39A10, AHNAK, KIAA0232, RAB11A, RAB31, RTN4IP1, APBB1IP, EVI5, KLHL5, KCTD3, SUCLG2, MSI2, SKP2, KRT19, MAP3K7, SEMA5A, CCNG2, FAM117B, ZNF804A, NALCN, IDI1, ARHGAP28, RAB2A, DLG1

Column: 1755-8794-1-59-S6.xls-Sheet1-Gene_symbol
Caption: comprising all 40 signaling pathways (designated as 'pathway signature') are provided in Additional File **6**  Additional file 6Pathway Signature. The full list of the 270 genes comprising all 40 signaling pathways designated as pathway signature  Click here for file
Genes (238): ADAM12, IRF9, MYC, JAK1, NR1H3, CXCL12, GRB2, CD2, CASP7, E2F4, NOS2, RBBP8, CYCS, TNFRSF1B, ITGAM, MED1, CASP8, IRAK1, MAP2K4, ACOX1, ETS1, IL10, ETV5, STAT1, NRIP1, LMNB2, CD40, EGR3, SELP, SLC4A1, CCL2, SREBF1, DECR1, EIF2S1, LDHA, HSD17B4, IL4, IL1B, SOD2, MAP3K7, ETV3, DLG4, TRAF2, CD3G, FADD, MAPK14, RAD51, FAS, PRKDC, TGFBR1, VIPR2, GSR, ITGAL, AKT1, SPTAN1, BID, CD40LG, PLCB1, GRIN2D, IL1R1, IL12A, MRE11, CREM, GRIN1, LMNB1, IL16, JUN, PTK2B, MYD88, TRAF3, PAK1, PRKCQ, BAD, SRC, LTA, PECAM1, NFATC1, HMGCS1, KEAP1, NOS1, IFNB1, FASLG, HDAC2, IL1A, PAX3, RAD50, MADCAM1, CSF1R, IFNAR2, JAK2, VCAM1, IL12RB1, ATF2, ELP1, IL12RB2, EHHADH, CD247, CSF3, PLP2, FOSL2, RARA, STAT2, HLA-DRB5, PRKCA, HMOX1, TRD, EIF5, IFNG, TAB1, BCR, PAK2, OPRK1, ITGB2, STAT5A, CHEK2, NR3C1, ALPI, SHC1, POLR2A, C6, RXRA, EP300, MAPK11, IL1RAP, ME1, COPS5, MPL, NCOR2, MAP2K1, IL15, TGFBR2, TNF, LMNA, IL2, AGTR2, TNFRSF25, MAPK3, IL11, MAFF, CRKL, GPX1, NFKB1, VHL, EIF2AK2, TRADD, FOS, SMAD3, NR0B2, CITED2, TGFB1, DFFA, TNFSF10, MDM2, BCL2, HRAS, MAP4K5, CASP3, IL17A, IL3, TNFSF11, CREB1, CSF1, SELPLG, ICAM2, MAP3K5, NFKBIA, CD8A, MAFK, FABP1, CHUK, IRF3, IL7, SUMO1, NBN, IL9, TLR2, CD3D, SCAP, ARNT, RASA1, PARP1, ASPH, TRAF6, IKBKG, SOD1, ITGB1, STAT3, C7, NR2F1, CD34, RELA, IFNAR1, EPOR, CRYZ, C5, MAPK13, RAF1, HSPA4, TNFRSF1A, GSS, IFNA2, EDNRA, EPO, MBTPS1, CASP10, RBL2, SP100, BRCA1, RB1, IL6, CCL4, RIPK2, CXCL8, ATF4, TNFRSF11A, EGFR, LPL, IL18R1, HIF1A, VIP, CD3E, GADD45A, ICAM1, TNFSF9, CEBPA, IL18, EGR2, TANK, DNAJC3, SOS1, TNFRSF9, CXCR3, TP53, MAP2K7, PDGFA, ETS2, CSF2, LDLR
